Gene lists read by software from the paper's tables and supplementary files (Rummagene). Names were converted to human gene symbols, whatever the organism studied; row order is not kept.

Genes (58): ADGRL3, AKAP7, APOB, ASB3, CDH13, CDH2, CLDN23, CNTNAP5, COL13A1, COL5A1, DDX1, DPH6, EPHA7, FBXO31, FGD3, FLRT2, GRIN2A, GRIP1, HACE1, HHAT, HPS4, HSF2, MED9, MMP7, MTX2, MYO18B, NCOR2, NETO1, NMUR2, NPHP4, NRG1, PDE10A, PRKD1, RIPK2, SGK1, SLC16A12, SLC25A21, SLC6A6, SNX29, SOX17, SPATA13, SRFBP1, ST6GALNAC3, SV2B, TACR3, TEC, TMOD1, TRDN, TRIM55, TUSC3, UGT2B28, USH2A, UTRN, VAMP4, WNT11, ZBTB46, ZNF169, ZNF536
Column: ddp135_ddp135_Tables.xls-Table_S1-Unnamed_3
Caption: [Supplementary Data]

Genes (5): ANO3, CDH13, KCTD1, LAMB4, PTGFR
Column: ddp135_ddp135_Tables.xls-Table_S3-Unnamed_2
Caption: [Supplementary Data]

Genes (42): ASB4, CNTNAP5, COL13A1, COL5A1, DDX1, F11, GIGYF2, GRIP1, HPS4, HS6ST3, KCTD1, LACTB, LAMB4, MED9, MSI2, NETO1, NMUR2, NOS1, NRG3, NRXN3, OBSCN, PDE10A, PDE3A, PROCR, PTGFR, PTPRN2, RCAN1, SCLT1, SCN5A, SLC16A12, SLC25A21, SNX29, SRFBP1, ST6GALNAC3, SV2B, TACR3, TRDN, TRIM55, WNT11, ZBTB46, ZEB1, ZNF169
Column: ddp135_ddp135_Tables.xls-Table_S4-Unnamed_3
Caption: [Supplementary Data]

Genes (6): ANO3, CDH13, KCTD1, LAMB4, PTGFR, SLITRK3
Column: ddp135_ddp135_Tables.xls-Table_S6-Unnamed_5
Caption: [Supplementary Data]

Paper: PMC2685752
